Paper: PMC13809640
Source: Rummagene, which extracts columns of genes from supplementary tables. Genes are given as human symbols even where the study used another organism, and not in the table's order.

Column: 41523_2026_1021_MOESM1_ESM.docx-1-Gene
Genes (44): CXCL13, IRAG2, IL2RB, CD3G, CD6, TIGIT, ACAP1, CCR7, C16orf54, FCRL5, PTPN7, PLA2G2D, ACAN, IL7R, BIRC3, CD52, APOBEC3G, RASGRP2, CD3E, IKZF1, IDO1, ZNF831, PLAC8, GPR174, CD28, IKZF3, FCRL1, RIPOR2, AIM2, KCNA3, TESPA1, NLRC3, SLAMF1, SELL, SCML4, SLAMF6, IRF4, IPCEF1, MS4A1, FCMR, TMC8, SEPTIN1, CD2, LAMP3
